Source: Rummagene, which extracts columns of genes from supplementary tables. Genes are given as human symbols even where the study used another organism, and not in the table's order.

Genes (6): ATR, AURKB, CDK1, CDK2, CHEK1, SRC
Column: LSA-2023-02029_TableS1.xlsx-Fig_1J-Unnamed_5

Paper: PMC10716017
